Paper: PMC6744664
Gene lists read by software from the paper's tables and supplementary files (Rummagene). Names were converted to human gene symbols, whatever the organism studied; row order is not kept.

Column: 12967_2019_Article_2058.nxml--Subtype_of_MMPs
Caption: and migration with collagen. The functions of MMPs with collagen are summarized in Table **1**  Pathological functions of MMPs associated with collagen in cancerMMP-1COLIVMMP-2COL4A2COLI and COLIVCollagen organizationMMP-3COL11A1MMP-7MMP-9MMP-10MMP-14COLIMMP-16MMP-28
Genes (10): COL11A1 COL4A2 MMP10 MMP14 MMP16 MMP2 MMP28 MMP3 MMP7 MMP9
